Paper: PMC8962218
Source: Rummagene, which extracts columns of genes from supplementary tables. Genes are given as human symbols even where the study used another organism, and not in the table's order.

Column: 12864_2022_8468_MOESM10_ESM.docx-5-Alignment
Caption: were randomly selected to summarize the morphological characteristics of qualitative and quantitative traits (Table S**1**)  Additional file 10: Table S1. Morphological data of qualitative and quantitative traits including barbells, lateral scales, first gill rakers number, Spines and Soft-rays in Dorsal fin and Anal fin, as well as pharyngeal teeth formula of among 2nNCRC (F1-F5 generations), C. auratus, C. carpio, M. amblycephala, C. gibelio, C. cuvieri, and C. langsdorfii, and C. carassius (Kalous et al., 2007; Fishbase: https://www.fishbase.se/Nomenclature/ScientificNameSearchList.php?). Table S2. Principal component analysis on the variation of geometrical morphology among C. auratus, 2nNCRC, C. carpio, M. amblycephala, including the eigenvalues, percentage of variance and cumulative percentage of the first three principle components. Table S3. Canonical variate analysis on the variation of geometrical morphology among C. auratus, 2nNCRC, C. carpio, M. amblycephala, including the eigenvalues, percentage of variance and cumulative percentage of the three canonical variate axes. Table S4. Differences based on geometric morphometrics of fish shape among C. auratus, 2nNCRC, C. carpio, M. amblycephala. Mahalanobis (lower triangular) and Procrustes (upper triangular) distances computed from the Canonical Variate analysis, P-values for the significance of the interspecies distances were computed using permutation tests (10,000 replications); all P < 0.0001. Table S5. Pairwise genetic distance among groups including C. auratus, 2nNCRC, C. cuvieri, C. langsdorfii, C. gibelio, and C. carassius were calculated under the K2P model for the cytb dataset using MEGA v7.0 (Kumar et al., 2016), within group genetic distance are in bold. Table S6. Descriptive statistics for the fourteen genes alignments giving alignment length in base pairs (bp); model of sequence evolution for phylogenetic analysis. Table S7. Comparison of models used for BioGeoBEARS based on 24 cytb and 26 mtDNA; likelihood scores (LnL), number of parameters (numparams), dispersal rate (d), extinction rate (e), free parameter controlling the relative probability of founder-event speciation events at cladogenesis (j), corrected Akaike Information Criterion (AICc), and AICc model weights
Genes (11): MT-ATP6, MT-ATP8, MT-CO1, MT-CO2, MT-CO3, MT-ND1, MT-ND2, MT-ND3, MT-ND4, MT-ND4L, MT-ND5
